Paper: PMC11326183
Gene lists read by software from the paper's tables and supplementary files (Rummagene). Names were converted to human gene symbols, whatever the organism studied; row order is not kept.

Column: media-2.xlsx-Supplementary_Table_6-Unnamed_1
Genes (17): ASCL2, CEBPB, CEBPD, EBF2, ESRRG, FOXO1, GATA4, GLIS3, HNF4A, NEUROD1, RFX6, TCF3, TCF4, TF, TGIF1, ZNF337, ZNF667

Column: media-2.xlsx-Supplementary_Table_15-Unnamed_1
Genes (586): ALX3, ARGFX, ARNT2, ASCL1, ATF2, ATF3, ATF4, ATF6, ATF7, ATOH7, BACH1, BACH2, BARHL1, BARHL2, BARX1, BARX2, BATF, BATF3, BCL6, BCL6B, BHLHA15, BHLHE22, BHLHE23, BHLHE40, BHLHE41, BNC2, CDX1, CDX2, CDX4, CEBPA, CEBPB, CEBPD, CEBPE, CEBPG, CLOCK, CREB1, CREB3, CREB3L1, CREB3L4, CREM, CTCF, CTCFL, CUX1, CUX2, DBP, DLX1, DLX6, DMRT3, DMRTA1, DMRTA2, DMRTC2, DPRX, DRGX, DUX4, DUXA, E2F1, E2F2, E2F3, E2F4, E2F6, E2F7, E2F8, EBF1, EBF3, EGR1, EGR2, EGR3, EGR4, EHF, ELF1, ELF2, ELF3, ELF4, ELK1, ELK3, ELK4, EMX1, EMX2, EN1, EN2, EOMES, ERF, ESR1, ESR2, ESRRA, ESRRB, ESX1, ETS1, ETS2, ETV1, ETV2, ETV3, ETV4, ETV5, ETV6, ETV7, EVX1, EVX2, FERD3L, FEV, FIGLA, FLI1, FOS, FOSL1, FOSL2, FOXA1, FOXA2, FOXA3, FOXB1, FOXC1, FOXC2, FOXD1, FOXD2, FOXD3, FOXE1, FOXF2, FOXG1, FOXH1, FOXI1, FOXK1, FOXK2, FOXL1, FOXN3, FOXO4, FOXO6, FOXP1, FOXP2, FOXP3, GABPA, GATA1, GATA2, GATA4, GATA5, GATA6, GBX1, GBX2, GCM1, GCM2, GFI1, GLI3, GLIS1, GLIS2, GLIS3, GMEB2, GRHL1, GRHL2, GSC, GSC2, GSX1, GSX2, HAND2, HES1, HES2, HES5, HES6, HES7, HESX1, HEY1, HEY2, HIC2, HIF1A, HINFP, HLF, HMBOX1, HNF1A, HNF1B, HNF4A, HNF4G, HOXA1, HOXA10, HOXA2, HOXA4, HOXA5, HOXA6, HOXA7, HOXA9, HOXB13, HOXB2, HOXB3, HOXB4, HOXB5, HOXB6, HOXB7, HOXB8, HOXB9, HOXC10, HOXC11, HOXC12, HOXC13, HOXC4, HOXC8, HOXC9, HOXD10, HOXD11, HOXD12, HOXD3, HOXD4, HOXD8, HOXD9, HSF1, HSF2, HSF4, IKZF1, INSM1, IRF2, IRF3, IRF4, IRF5, IRF6, IRF7, IRF8, IRF9, ISL2, ISX, JDP2, JUN, JUNB, JUND, KLF1, KLF10, KLF11, KLF12, KLF13, KLF14, KLF15, KLF16, KLF17, KLF2, KLF3, KLF4, KLF5, KLF6, KLF7, KLF9, LBX1, LBX2, LHX2, LHX5, LHX6, LHX9, LMX1A, LMX1B, MAF, MAFA, MAFF, MAFK, MAX, MAZ, MEF2A, MEF2B, MEF2C, MEF2D, MEIS1, MEIS2, MEIS3, MEOX1, MEOX2, MGA, MITF, MIXL1, MLX, MLXIPL, MNT, MNX1, MSANTD3, MSC, MSX1, MSX2, MTF1, MXI1, MYB, MYBL1, MYBL2, MYC, MYCN, MYF5, MYF6, MYOD1, MYOG, MZF1, NEUROD1, NEUROG1, NEUROG2, NFATC3, NFATC4, NFE2, NFIA, NFIB, NFIC, NFIL3, NFIX, NFKB1, NFKB2, NFYA, NFYB, NFYC, NHLH1, NHLH2, NKX2-2, NKX2-3, NKX2-4, NKX2-5, NKX2-8, NKX6-1, NKX6-2, NKX6-3, NOTO, NR1D1, NR1D2, NR1I2, NR1I3, NR2C1, NR2C2, NR2F1, NR2F2, NR2F6, NR3C1, NR3C2, NR4A1, NR4A2, NR6A1, NRL, OLIG1, OLIG2, OLIG3, ONECUT1, ONECUT2, ONECUT3, OSR1, OSR2, OTX1, OTX2, OVOL1, OVOL2, PATZ1, PAX1, PAX2, PAX3, PAX4, PAX5, PAX6, PAX9, PBX1, PBX2, PBX3, PDX1, PHOX2A, PHOX2B, PITX1, PITX2, PITX3, PKNOX1, PKNOX2, PLAG1, PLAGL2, POU1F1, POU2F1, POU2F2, POU2F3, POU3F1, POU3F2, POU3F3, POU3F4, POU4F1, POU4F2, POU4F3, POU5F1, POU5F1B, POU6F1, POU6F2, PPARD, PPARG, PRDM1, PRDM9, PROP1, PROX1, PRRX1, PRRX2, RARA, RARB, RARG, RAX, RAX2, RBPJ, REL, RELA, RELB, REST, RFX1, RFX2, RFX3, RFX4, RFX5, RFX7, RHOXF1, RORA, RORB, RORC, RREB1, RUNX2, RUNX3, RXRB, RXRG, SATB1, SCRT1, SCRT2, SHOX, SIX1, SIX2, SMAD2, SMAD3, SMAD5, SNAI1, SNAI2, SNAI3, SOHLH2, SOX10, SOX12, SOX13, SOX14, SOX15, SOX18, SOX2, SOX21, SOX4, SOX8, SOX9, SP1, SP2, SP3, SP4, SP5, SP8, SP9, SPDEF, SPIB, SPIC, SREBF1, SREBF2, SRF, SRY, STAT1, STAT3, TBR1, TBX1, TBX15, TBX18, TBX19, TBX2, TBX20, TBX21, TBX3, TBX4, TBX5, TBXT, TCF12, TCF21, TCF3, TCF4, TCF7, TCF7L1, TCF7L2, TCFL5, TEAD1, TEAD2, TEAD3, TEAD4, TEF, TFAP2A, TFAP2B, TFAP2C, TFAP2E, TFAP4, TFCP2, TFDP1, TFE3, TFEB, TFEC, TGIF1, TGIF2, TGIF2LX, TGIF2LY, THAP1, THRA, THRB, TLX2, TP53, TP63, TP73, TRPS1, TWIST1, UNCX, USF1, USF2, VAX1, VAX2, VENTX, VEZF1, VSX1, VSX2, XBP1, YY2, ZBED1, ZBED2, ZBTB12, ZBTB14, ZBTB18, ZBTB26, ZBTB32, ZBTB33, ZBTB6, ZBTB7A, ZBTB7B, ZBTB7C, ZEB1, ZFP14, ZFP42, ZFP57, ZIC1, ZIC4, ZIC5, ZIM3, ZKSCAN1, ZKSCAN3, ZKSCAN5, ZNF135, ZNF136, ZNF140, ZNF143, ZNF148, ZNF16, ZNF189, ZNF211, ZNF214, ZNF24, ZNF257, ZNF263, ZNF274, ZNF281, ZNF282, ZNF317, ZNF320, ZNF324, ZNF331, ZNF341, ZNF343, ZNF354A, ZNF354C, ZNF382, ZNF384, ZNF410, ZNF416, ZNF417, ZNF418, ZNF449, ZNF454, ZNF460, ZNF528, ZNF530, ZNF549, ZNF574, ZNF582, ZNF610, ZNF652, ZNF667, ZNF669, ZNF675, ZNF680, ZNF682, ZNF684, ZNF692, ZNF701, ZNF707, ZNF708, ZNF740, ZNF75D, ZNF76, ZNF768, ZNF784, ZNF8, ZNF816, ZNF85, ZNF93, ZSCAN29, ZSCAN31, ZSCAN4
